Paper: PMC5337619
Gene lists read by software from the paper's tables and supplementary files (Rummagene). Names were converted to human gene symbols, whatever the organism studied; row order is not kept.

Column: mmc2.xlsx-Table_S2-Table_S1_related_to_Figure_2_List_of_upregulated_genes_CD49a_CD49a-
Caption: were differentially expressed between CD8+CD103+CD49a– and CD8+CD103+CD49a+ Trm cells (Figure 2C, Tables S1 and **S2**)  Document S2. Tables S2 and S3
Genes (222): SPTSSB, HBA2, SRRT, HSPA4L, CXCR6, SYTL3, RNF10, KIR2DL5A, RELL1, PLP1, SPATA18, DNAAF11, CYP4F12, SPEN, HS6ST1, FXYD2, NKAP, CBX6, RPL7A, SELENOP, TACC1, LGALS7, IRF6, NAA50, MCL1, ARRDC3, IFIT1, PLEKHA2, BDNF, SLC25A5, GAPDHS, SULT1A4, NAP1L3, SLC20A1, ID2, FOSB, KCNA6, EPHA2, ZNF541, MPZL3, PLEK, FGFRL1, STOM, ENPP5, HERPUD2, RGS9, EBP, MAT2A, EXPH5, DSTN, MT1X, JUP, ABI3, SPRTN, MAT1A, RPL36A-HNRNPH2, PMAIP1, AEN, ZNF165, CCL3, RBM8A, DUSP7, ERBIN, SDR16C5, GPR15, KLRK1, H4C3, GZMA, TMEM87A, KAZN, TJP1, F11R, PARP8, NTM, COL17A1, CTH, ERO1B, E2F8, CD160, ZNF318, SPINK5, FBXO46, KLRD1, YBX3, GABARAPL1, RPS3, SH2D1A, SYTL2, HCAR3, ERRFI1, GPR65, CDC42SE1, SLC1A5, TSPYL2, APMAP, GLTP, SDC1, KRT10, TOB1, RIMS3, XCL1, PPP1R10, C1orf21, FAM234B, HS3ST3B1, MUC17, ZNF573, C1orf56, RDH10, TNIP3, NUTM2G, PIGV, PEX12, PLAG1, PLAU, COL4A5, MARCKS, PLAUR, CD2, PRKCB, ADGRG1, STYK1, TSC22D1, CCL27, DMKN, CLEC2B, S100A16, PEX5, TENT5C, HSD17B14, BICD1, CLDN4, SIPA1L2, ADRB1, MAP3K8, PLEKHB1, FASLG, PCID2, ITGAL, WDR48, TFAP2A, ETS2, CDH17, COLGALT2, DSC3, CHMP2B, FAXC, RUNX3, PSRC1, ITGA1, GPN1, LDLRAP1, GYG1, DHRS3, PGK1, AUTS2, USP22, EDARADD, KDM6B, VCAM1, MYCL, SUSD4, RXRB, CD55, NFIA, ANO1, ANKRD22, BNIPL, SMURF2, ZNF57, FRMPD3, TRIM29, SAYSD1, RPS27, PLA2G4F, STEAP4, NXF1, MS4A1, MAPK8IP2, FABP5, CTNND1, GLUL, OAT, GCNT1, GRHL2, IFNGR1, NFIX, CXADR, DSP, ZBP1, DUSP5, SLC39A1, CNBP, JMJD6, RMND5A, ALKBH4, LCK, CLCA2, BTG2, DENND2C, CCR1, WBP11, NOLC1, ZCCHC14, CILK1, ENC1, FAM3A, DSC2, MOB3A, ORM2, GSTP1, SRSF5, CD8A, MAOA, SKIL, FGF9, HSPA2, MAP1LC3B, CD59, SLC2A1, ANXA8L1, UBE2G1

Column: mmc2.xlsx-Table_S3-Table_S2_related_to_Figure_2_List_of_downregulated_genes_CD49a_CD49a-
Caption: were differentially expressed between CD8+CD103+CD49a– and CD8+CD103+CD49a+ Trm cells (Figure 2C, Tables S1 and **S2**)  Document S2. Tables S2 and S3
Genes (831): SPRED2, PCSK5, CCT6B, TRPC6, PIK3IP1, ADTRP, SEPHS2, VRK3, TYW2, PYGO2, SPIRE1, ODF2L, GSDME, FBLN7, CCDC136, MPZL1, ASPH, DEPTOR, IFNAR2, ERO1A, RDX, FYCO1, HIVEP1, RYR1, SATB2, LHFPL3, POFUT3, YTHDF3, ZNF597, PACC1, SLC8B1, FCER1G, ABCC9, HIRIP3, ZNF141, INPP5F, CHN1, GRIPAP1, BIRC2, ZNF197, ADAMDEC1, TANK, SLC16A13, MCF2, PLXNC1, XIRP1, RAB11FIP1, TMPO, POGK, MIXL1, ICAM2, TARS1, CUL7, CXCL13, MB, GMPPA, TSNAX, COL5A1, GPHN, ARHGEF2, HMCN1, PAQR5, PMFBP1, DOT1L, PAQR8, DMD, HYAL4, ST6GAL1, RAPGEFL1, EML5, N4BP2, HLCS, HERC1, PCDH18, ODF2, ZNF239, CAPN5, MEF2A, NEDD4L, KIAA1549L, ZNF627, MTHFD1L, PROX1, FASTK, AP3S2, SMYD2, MFHAS1, C5, MTOR, FAM217A, TMEM81, DAPK1, SCART1, VILL, ARMC8, TMEM263, NEFM, CRAMP1, TRAT1, FAM81B, MGARP, PKM, KRTAP24-1, SEPSECS, MIIP, ENTPD4, VAMP4, CIC, MRS2, TSHZ2, VXN, CASS4, ELF5, SRC, DUSP19, PCBP2, ACP6, LCA5, TBC1D10B, POLR2J2, EEF2KMT, FNDC3A, KCNC2, TANC1, ADPRM, KAT8, CLEC16A, CHDH, FAAP100, BOLL, ELAPOR2, GRAMD1A, DENND5A, ECSCR, XDH, RFFL, ZNF704, DLEC1, H3C3, PIGK, C17orf67, MSH5, C5orf22, QSOX2, ESRRA, MYO7A, PSMD7, ASTN2, RAB6B, LINGO4, ASPSCR1, ZNF880, RLF, QSER1, GPR146, TUBB1, CDCA2, TNS3, LDLR, ACTR8, ZNF417, CDCA7, PLA2G2C, CISD2, GNA15, AGK, PSMD2, EFTUD2, VIPAS39, LIG3, ZDHHC16, MME, ZZZ3, PRDX2, ZNF764, NUP160, SPATA33, LIN28B, MEOX1, RAB37, UBN2, NUDT3, FOXD4L5, GRM2, MUC19, IL3RA, RNF43, CYP24A1, PGAP1, DDX43, ZNF425, PCSK2, ZNF891, EIF3C, TRIM47, NEK10, UVSSA, F13A1, ATG9B, GRK7, ZNF284, SLC2A13, CCDC158, DHCR7, LTK, PLN, KIF2C, CXXC4, DNAJB12, PAGE5, NR1D2, ZNF8, GLB1, NPC1, LRRC8C, SAMD12, TOLLIP, HAUS6, RAB31, H6PD, RSU1, ESYT1, SLC37A3, PCDHA10, RAP1GAP2, ANLN, COPB1, OSBPL8, LGALS9, PGM2L1, LIPN, RNF32, TMED10, ZNF544, MAML3, JAK3, ZNF630, STAT3, GTSF1, PHTF2, DHFR2, CPNE8, SPMIP4, MBOAT2, DMTF1, CD40LG, FOXRED1, CFAP298, MAP3K1, FAM120C, AMACR, ENTPD7, ANGEL1, ANO6, GRAMD2B, CHURC1-FNTB, MAEA, CAPRIN1, GAN, DEPDC1B, HIPK2, KIF11, CORT, ITGB1, PTGR3, OPA1, SYNJ1, ARID2, BICDL1, ACAD10, TRMT10A, IL4I1, VPS33B, POLR3B, TMCC1, NLK, PLEKHG7, KLHL6, IGSF10, FAM161B, ACTBL2, HEMGN, C9orf152, ELAPOR1, SHISA9, SMCHD1, PAX9, PRPF4, ZNF181, MGAT1, ZNF384, CEBPZ, ARHGEF10, ASNS, PTPN13, TSHR, ZNF583, TMEM129, RASL11A, ZNF345, PUS7L, RAI2, INPP5E, FBXL3, HOXB2, OVCA2, RAB4B, PYGM, SLC7A8, SSR1, CCL22, OR5M10, SLC4A10, SLC2A3, SNX8, PRKX, PLIN2, FLCN, TMEM169, GRAMD4, LST1, DGCR6, SOX13, CCDC25, ADAMTS9, MAPK10, SLFN5, HYAL3, TMEM102, TRIM9, SLC2A11, SMARCAD1, WNT8A, SCYL3, ANKRD44, SPOCK2, LRRC14, FEZ2, CCL20, PRP4K, UBE2F, PTPN9, CASP9, SLC12A9, ASIC3, SH3BP5L, MTMR3, RASSF7, MAP2K6, LRRCC1, TET2, SPAG5, DHRS12, FXYD5, ZNF761, TMED1, NLE1, EXTL3, TRAM1, ZNF346, PPM1H, L2HGDH, CRTC3, TTLL13, ZNF32, AGPAT4, MACF1, MAP3K4, KCNQ3, IL27RA, ARL6, LYN, GALNT4, ATAD3A, MRTFB, UHRF1, GOLM1, MYOM1, BOD1L1, ZNF396, DDI2, RNF121, TRAPPC3, CSGALNACT1, CHRNA1, CBX2, CHRNA6, OLR1, MTHFD1, NPM3, PAG1, DNAJC10, DNAJC28, THUMPD2, DNAJC13, TTK, DOCK5, PROK2, CIMAP1C, CNKSR2, IL2RA, IFT81, ARFGAP1, NDC80, AGPAT2, PECR, UQCRHL, SPATS2L, PLCL1, EYA3, SLC9A8, LRRTM4, RHBDD2, FAAH2, EXO5, ZKSCAN8, TM6SF1, PLPPR4, DEAF1, WDR89, RCBTB1, BMI1, YME1L1, ASF1B, HADH, CHIC1, GLT8D1, SCN3A, FFAR2, BCAS1, MKRN1, AP3D1, AGFG1, ZNF382, TTC39C, RP2, STON1, PDLIM7, RNF150, DNAH8, LRP8, SKA3, OPHN1, DRC9, DCAF4, ZNF514, FASN, CNTRL, CES3, SEMA3C, VPS26C, TPX2, TOX, CDIPT, IGF2BP2, RHOJ, MICU1, MRPL1, FAM24B, RUNDC3B, ZC3H12C, DRC8, DCTPP1, GET4, COTL1, ARHGAP21, DTNB, WDR5, MGAT4B, BUB1, NVL, RBM45, CCDC127, MBNL2, SSTR2, MUC3A, ANKHD1-EIF4EBP3, ZBTB1, BFSP1, ADCK1, CDK15, C9orf72, IRAK2, CHPF2, SERPINB13, ZDBF2, TMEM60, PGR, IL17RE, EHD1, SMARCC1, CLPB, C17orf107, KNSTRN, TBC1D15, AP2A2, RORB, PRSS21, FOXO1, PRDM5, CADPS2, UTS2B, PIM2, UBE3D, TG, TRABD2A, STARD13, FAM107B, ZXDA, CEP78, TKTL1, LRPPRC, WIZ, CATSPER3, RMI1, TIAM2, TP53INP1, ADAMTSL5, RAP1B, CXXC5, AGAP9, CD5, KIF9, ITK, RNF31, GXYLT1, FICD, SLC25A39, KIT, MON1A, CMTM6, LAPTM5, NLGN1, STC1, GCM1, ARSD, BBS9, CENPK, SERPINA1, COASY, ASXL1, GLI1, ARMCX1, SEMA4G, QRICH2, TMEM86A, KLHL32, COL6A1, ZNF732, LDB3, IGFBPL1, IRS2, NOS1AP, DGKG, LEF1, ITGAD, NCAM1, YWHAB, PDE9A, FAM50B, TGIF2-RAB5IF, ZNF841, ROS1, FAM221B, SPATA7, ZNF844, LRTM3, LMLN, PPP3R2, LMO4, ACO1, DHDDS, ABCB6, KCNQ1, FAM174B, CASP8, TRDN, CBL, ADAMTS6, CD28, PHF7, ZNF169, UBQLN1, CAMSAP1, SESN3, WDR90, RHPN2, TULP3, MEX3B, MRTFA, CCR4, ZNF512, LDAH, CEP57, STK36, C10orf67, SMG8, SEMA3A, CA10, ESR1, CFL2, PIGO, RRP9, MICAL2, EXOC6, LGALS3BP, PPP1R3D, KLHL24, CALHM4, RCAN3, PDGFA, NAT1, IFI44, ARCN1, ZNF395, LINGO2, MYOM2, IL17A, LMF1, MOB4, EVC2, UBASH3B, E2F7, MANBAL, ATP5MF-PTCD1, CREB3L4, KLHDC7B, CDC42BPG, ABAT, RPS6KB1, USP13, JAZF1, CTSL, KBTBD11, FAM241A, CYP1B1, ENTPD1, SERF1B, MARK4, RECK, ORC4, ST8SIA4, MYCBP2, ZSCAN32, MMS19, USH2A, TMEM167A, ZNF215, TNFRSF25, GLI3, BIVM-ERCC5, ST6GALNAC1, SLA, DHX35, CDKL5, PAPSS2, UNC5C, TNK1, TEDDM1, ZNF823, DCLRE1B, SND1, NCAPH, POLR1B, TMEM260, DPH5, PRR5L, JMJD7-PLA2G4B, STK39, NCBP1, VOPP1, PLEKHB2, GIN1, RIMOC1, CTLA4, MRAS, MYEOV, LRRC40, FLT1, ZNF248, RNF135, CACNA1E, GMPPB, DAG1, PTER, SORCS1, TWF2, SAR1B, CHAF1B, DNPH1, OGDH, IPMK, CLEC4A, DAPK2, KLHL28, IDI1, GRK6, CTSF, ARMCX2, ADGRV1, ELF4, CENPQ, CCDC121, MCEMP1, ACTA2, MAP3K5, ATF7IP2, TRMT1L, SACM1L, ACTN1, ERBB4, PXDC1, YY2, CEP162, ZEB1, CCDC28B, MAP6D1, LIPA, NUBP2, TARBP2, LMBRD2, JMY, REEP2, MBOAT4, KSR2, PRR29, ZNF383, TRHDE, DPY19L2, SNX12, IFT74, ZC3H13, RPUSD2, NFAT5, MPRIP, C3orf18, PTBP1, VSIG10, CEP55, NINL, OSTF1, ZNF267, CCDC91, CEP43, OTUD7B, MAL, SLC6A16, PM20D2, CCDC150, HS1BP3, SS18, MAN2B2, TFR2, GPRASP1, SHE, CYSLTR2, GOLGA8A, CHAMP1, PHF19, LYSMD4, C10orf90, CTNNA3, GHDC, FIG4, AP5Z1, MTRES1, LMCD1, TMEM182, P4HA2, CD79B, UNC45B, ZNF606, TDP1, DUS2, PRKAG2, NPDC1, SV2C, OMD, LTA, ZNF641, METTL22, TOP6BL, MTCH2, CHL1, SGPP1, XRCC4, ADAMTS5, TET1, PIGP, OR7A5, MRAP2, N4BP3, DIXDC1, GTF2IRD1, ZNF749, RALGAPB, ITPRID1, TEX15, TNFSF11, LONRF3, KLF8, PAK3, NUTF2, PLK4, DNAJC6, IKZF2, SLC75A1, ARMH2, IL26, ZNF235, RUNX1T1, CEP120, SLC38A9, PPP1R12A, NECAB3, FAM167A, GZMM, ALG10B, KLRG1, DDIAS, DCDC2, XRN2, EEIG2, NEIL1, OTOF, OCRL, ERMP1, GYPA, ZFP3, NFKB1, IL7
